Paper: PMC9554357 (part 2 of 4)
Gene lists read by software from the paper's tables and supplementary files (Rummagene). Names were converted to human gene symbols, whatever the organism studied; row order is not kept.

Column: Table1.xls-GSE62029-id
Caption: Click here for additional data file
Genes (2061): A1BG, A1CF, AADAC, AADAT, AASS, ABAT, ABCA5, ABCA6, ABCA8, ABCB10, ABCB4, ABCC1, ABCC10, ABCC2, ABCC5, ABCC9, ABCG2, ABCG5, ABCG8, ABHD15, ABHD6, ABRACL, ACACB, ACADL, ACADM, ACADS, ACADSB, ACAT1, ACAT2, ACMSD, ACOT12, ACOT13, ACOT4, ACOT9, ACOX2, ACP4, ACP5, ACSL1, ACSL4, ACSM2A, ACSM2B, ACSM3, ACSM5, ACSS2, ACSS3, ACTB, ACTR3C, ACTRT3, ACVR1C, ADA, ADA2, ADAM28, ADAMDEC1, ADAMTS12, ADAMTS17, ADAMTS2, ADAMTSL3, ADAP2, ADCY1, ADCY7, ADD3, ADGRA3, ADGRE1, ADGRE2, ADGRG6, ADGRG7, ADH1A, ADH1B, ADH1C, ADH4, ADH6, ADHFE1, ADI1, ADIPOR2, ADK, ADM, ADORA3, ADPRS, ADRA1A, ADRA2A, ADRB2, AEBP1, AFM, AGBL2, AGL, AGPAT2, AGPAT4, AGT, AGTR1, AGXT, AGXT2, AHSG, AIF1, AIFM1, AIG1, AIM2, AKAP1, AKAP12, AKR1B1, AKR1B10, AKR1C4, AKR1D1, ALAD, ALAS1, ALB, ALDH1L1, ALDH2, ALDH3A1, ALDH4A1, ALDH5A1, ALDH6A1, ALDH7A1, ALDH8A1, ALDOA, ALDOB, ALDOC, ALKAL2, ALS2, AMBP, AMDHD1, AMIGO2, AMPD3, ANG, ANGPTL3, ANGPTL8, ANKRD36, ANKRD36B, ANKRD46, ANKRD55, ANLN, ANO1, ANO3, ANO5, ANP32B, ANXA10, ANXA11, ANXA13, ANXA2, ANXA3, ANXA4, ANXA5, AOAH, AOC1, AOX1, AP1M2, AP1S2, AP2S1, APCS, APH1B, APOA1, APOA2, APOA5, APOB, APOBEC3B, APOBEC3G, APOC2, APOC3, APOE, APOF, APOH, APOM, APOOL, AQP1, AQP11, AQP9, AR, AREG, ARG1, ARHGAP18, ARHGAP25, ARHGAP30, ARHGAP4, ARHGAP9, ARHGDIB, ARHGEF10L, ARHGEF18, ARHGEF26, ARHGEF3, ARHGEF6, ARK2C, ARL14, ARL4C, ARL6IP5, ARMCX1, ARPC1B, ARPC2, ARPC3, ARRDC2, ARSL, AS3MT, ASCL1, ASGR1, ASGR2, ASL, ASPG, ASPHD2, ASPM, ASS1, ATF5, ATF7IP2, ATG16L2, ATL1, ATP13A2, ATP2B2, ATP5ME, ATP7B, ATPAF1, ATRN, AUH, AURKA, AVPR1A, AZGP1, B2M, B3GAT1, BAAT, BACE2, BASP1, BBOX1, BCAP31, BCAT1, BCHE, BCKDHB, BCL11B, BCL2A1, BCO2, BDH1, BDH2, BEX1, BEX2, BEX4, BGN, BHMT, BHMT2, BICC1, BIN2, BKGD, BLM, BLNK, BLOC1S2, BMF, BNIP3, BNIP3L, BPHL, BTK, BTN3A2, BUB1B, C11orf96, C12orf75, C16orf54, C19orf33, C1D, C1QA, C1QB, C1QC, C1R, C1RL, C1S, C1orf115, C1orf116, C1orf162, C1orf198, C1orf226, C1orf54, C2, C2CD2, C2orf72, C3, C3AR1, C3orf52, C4BPA, C4BPB, C5, C5AR1, C6, C7, C8A, C8B, C8G, C9, CA12, CA2, CA5A, CABYR, CALHM6, CAMK2N1, CAP1, CAPG, CAPN2, CAPN7, CAPNS1, CARD6, CASP1, CAT, CAV1, CAVIN3, CBLB, CBR3, CBS, CCDC102B, CCDC146, CCDC3, CCDC80, CCDC9B, CCL16, CCL18, CCL19, CCL2, CCL20, CCL23, CCL4, CCL5, CCN1, CCN2, CCN4, CCNA2, CCNB1, CCND1, CCND2, CCR1, CCR10, CCR2, CCR5, CCR7, CCRL2, CCT6B, CD163, CD163L1, CD2, CD226, CD24, CD247, CD27, CD300A, CD300LF, CD38, CD3D, CD3G, CD44, CD48, CD52, CD53, CD55, CD59, CD5L, CD63, CD72, CD74, CD86, CD8A, CD93, CDA, CDC14B, CDC20, CDC25B, CDC37L1, CDC42EP3, CDC42EP5, CDC7, CDCA7L, CDHR5, CDK1, CDKN1A, CDKN3, CDO1, CDR2L, CEACAM6, CEBPA, CECR2, CELF2, CENPE, CENPF, CENPK, CENPM, CENPU, CENPV, CENPW, CEP55, CERS2, CERS4, CES2, CES5A, CETP, CFB, CFD, CFH, CFHR2, CFHR3, CFHR4, CFHR5, CFI, CFL2, CFP, CFTR, CGN, CHI3L1, CHN2, CHPT1, CHST11, CHST15, CHST4, CHSY1, CHTF18, CIDEB, CIDEC, CILP, CISH, CKLF, CKS2, CLDN10, CLDN12, CLDN14, CLDN2, CLEC10A, CLEC11A, CLGN, CLIC1, CLIC2, CLIC6, CLIP4, CLMN, CLRN3, CLSTN1, CLTRN, CLU, CLYBL, CMKLR1, CMTM7, CMTM8, CMYA5, CNDP1, CNGA1, CNRIP1, CNTN3, COBLL1, COL10A1, COL16A1, COL1A1, COL1A2, COL3A1, COL4A1, COL4A2, COL5A1, COL5A2, COL6A2, COL6A3, COLEC10, COLEC11, COMP, COQ10A, CORO1A, COTL1, COX7A1, COXFA4L3, CP, CPB2, CPEB3, CPN1, CPN2, CPNE2, CPNE5, CPS1, CPVL, CR1, CRADD, CRAT, CREB5, CRIP1, CRLS1, CRP, CRTAM, CRYAB, CRYZ, CSF1R, CSF2RB, CSNK1E, CSRP1, CST7, CTBP2, CTBS, CTH, CTHRC1, CTNNA3, CTPS1, CTSA, CTSB, CTSC, CTSD, CTSE, CTSH, CTSK, CTSS, CUX2, CXCL1, CXCL12, CXCL14, CXCL16, CXCL2, CXCL5, CXCL6, CXCL8, CXCR2, CXCR4, CXCR6, CXorf65, CYB5A, CYBA, CYP1A1, CYP1A2, CYP1B1, CYP26A1, CYP27A1, CYP2A6, CYP2A7, CYP2B6, CYP2C18, CYP2C19, CYP2C8, CYP2C9, CYP2E1, CYP2J2, CYP39A1, CYP3A4, CYP3A43, CYP3A5, CYP3A7-CYP3A51P, CYP4A11, CYP4F11, CYP4F12, CYP4F2, CYP4F3, CYP4V2, CYP7A1, CYP7B1, CYP8B1, CYRIA, CYSLTR1, CYTIP, DAO, DBN1, DBT, DCAF11, DCDC2, DCPS, DCXR, DDC, DDX39A, DECR2, DEF6, DEFA4, DEFB1, DENND1C, DEPDC1B, DEPDC7, DGAT2, DHCR24, DHCR7, DHODH, DHRS13, DHRS2, DHRS9, DHTKD1, DIO1, DIRAS3, DLGAP5, DMBT1, DMGDH, DMKN, DNAJB9, DNAJC12, DNAJC19, DNAJC5B, DOCK10, DOCK11, DOCK2, DOCK8, DOK2, DOK3, DORIP1, DPEP2, DPP4, DPYS, DPYSL2, DSG1, DTL, DTX1, DTX4, DUSP10, DUSP4, DUSP5, DYNLL1, DYNLT1, DYNLT2B, DYNLT5, DYSF, DZIP1, E2F3, E2F8, EBI3, EBP, EBPL, ECHDC2, ECHDC3, ECHS1, ECI2, ECM1, ECM2, EEIG2, EFEMP1, EFEMP2, EFHD1, EFNA1, EFNB2, EHF, EHHADH, EID3, EIF3D, EIF3G, ELF4, ELFN1, ELOVL2, ELOVL6, ELOVL7, EMILIN1, EMP2, EMP3, ENDOD1, ENPEP, ENPP1, ENTPD1, ENTPD5, EOGT, EOMES, EPB41L2, EPB41L3, EPB41L4B, EPB41L5, EPCAM, EPHX1, EPHX2, EPS8L3, EPSTI1, EREG, ERLIN1, ERO1B, ERRFI1, ESRP1, ETFDH, ETFRF1, ETNK2, ETNPPL, ETS2, EVA1A, EVA1C, EVI2A, EVI2B, EXPH5, EZH2, F10, F11, F12, F13A1, F13B, F2, F3, F5, F7, F9, FAAH2, FABP1, FABP3, FABP4, FABP5, FAM110A, FAM110C, FAM184A, FAM20A, FAM3B, FAM50A, FAM8A1, FAM9B, FANCG, FANCI, FAP, FAT1, FAU, FAXDC2, FBLIM1, FBLN2, FBLN5, FBN1, FBP1, FBXO17, FCER1G, FCGR2A, FCGR2B, FCGR3B, FCGRT, FCN1, FCN3, FCRL5, FDX1, FERMT3, FETUB, FGA, FGB, FGD3, FGG, FGGY, FGL1, FGL2, FGR, FHL2, FIG4, FILIP1L, FITM1, FJX1, FKBP11, FKBP1B, FLNA, FMNL2, FMO3, FMO4, FMO5, FMOD, FNBP1, FNDC1, FNIP2, FOLR2, FOXA1, FOXA3, FOXF1, FOXM1, FOXQ1, FPR1, FPR3, FRK, FRY, FST, FSTL1, FSTL3, FTCD, FTH1, FUT4, FXYD1, FXYD2, FXYD5, FYB1, FYB2, FZD5, G6PC1, G6PD, GABRP, GADD45G, GALNT7, GAPDH, GAREM1, GAS2, GAS2L3, GAS6, GASK1A, GATM, GBA3, GBE1, GBP5, GC, GCAT, GCDH, GCGR, GCH1, GCHFR, GCKR, GCLC, GCNT3, GEM, GFPT2, GFRA1, GGCX, GGH, GGT5, GGTA1, GHR, GIMAP1, GIMAP2, GIMAP4, GIMAP6, GIMAP7, GINS1, GIPC2, GJA1, GJA4, GJB1, GJB2, GLA, GLDC, GLIPR1, GLIPR2, GLIS2, GLS2, GLT1D1, GLUD1, GLUD2, GLUL, GLYAT, GLYCTK, GMFG, GMNN, GNA15, GNB4, GNE, GNLY, GNMT, GNPDA1, GNPNAT1, GOLM1, GOLT1A, GOT1, GPAM, GPER1, GPHN, GPLD1, GPN3, GPNMB, GPR137B, GPR146, GPR160, GPR171, GPR18, GPR183, GPR34, GPR37, GPR65, GPR88, GPRIN3, GPT2, GPX1, GPX3, GPX7, GPX8, GRAMD1B, GRAMD1C, GRB14, GREM2, GRHL1, GRHPR, GRK3, GRN, GRPEL1, GRTP1, GSDME, GSTA1, GSTP1, GSTT2, GSTZ1, GTF3C6, GYG1, GYG2, GYS2, GZMA, GZMB, GZMH, GZMK, H1-0, H2AZ1, HAAO, HABP2, HACL1, HADH, HAGH, HAL, HAMP, HAO1, HAO2, HAPLN4, HAVCR2, HBD, HCK, HCLS1, HCST, HEG1, HELLS, HENMT1, HEPH, HES4, HGD, HGF, HGFAC, HHEX, HHIP, HIBADH, HIBCH, HIF1A, HJV, HK1, HK3, HLA-A, HLA-B, HLA-C, HLA-DMA, HLA-DMB, HLA-DPA1, HLA-DPB1, HLA-DQA1, HLA-DQB1, HLA-DRA, HLA-E, HLA-F, HLA-G, HLF, HMCN1, HMGCL, HMGCR, HMGCS2, HMGN2, HMGN4, HMMR, HMOX1, HOGA1, HOMER2, HOOK1, HP, HPD, HPGD, HPN, HPR, HPSE, HPX, HRG, HS3ST2, HS3ST3B1, HSBP1L1, HSD11B1, HSD17B2, HSD17B3, HSD17B6, HSPA2, HSPB1, HTR2B, HTRA4, HYAL1, IAPP, ICAM2, ID3, IDO2, IER3, IER5, IFI16, IFI27, IGF1, IGFALS, IGFBP1, IGFBP2, IGFBP6, IGFBP7, IGK, IGLL5, IGSF6, IGSF9, IL10RA, IL13RA1, IL17RB, IL18, IL18RAP, IL1RAP, IL21R, IL2RA, IL2RB, IL2RG, IL32, IL33R, IL7R, IMPA1, IMPDH2, INAVA, INHBA, INHBC, INHBE, INMT, INPP5D, INSIG1, INSIG2, INTS6L, IPCEF1, IQGAP1, IRAG2, IRAK3, IRS2, ISG20, ISM1, ISOC1, ITCH, ITGA2, ITGA3, ITGA4, ITGAE, ITGAL, ITGAM, ITGAV, ITGB2, ITGBL1, ITIH1, ITIH2, ITIH3, ITIH4, ITK, ITLN1, ITM2A, ITM2C, IVD, IYD, JADE3, JAML, JCHAIN, JPT1, KANK4, KARS1, KAT2B, KBTBD11, KBTBD7, KCNA3, KCND3, KCNK6, KCNN2, KCNT2, KCTD12, KDSR, KHK, KIAA1958, KIF11, KIF14, KIF20A, KIF21B, KIF23, KIF4A, KLB, KLF15, KLF5, KLHDC2, KLHL15, KLHL6, KLKB1, KLRB1, KLRF1, KMO, KNG1, KNTC1, KPNA2, KRT18, KRT19, KRT23, KRT7, KRT8, LACTB2, LAIR1, LAMA2, LAMB1, LAMB3, LAMC1, LAMTOR4, LAPTM5, LARP1B, LASP1, LAX1, LBH, LBP, LCAT, LCK, LCMT1, LCN2, LCP1, LCP2, LDHB, LDHD, LDLRAD3, LDOC1, LEAP2, LECT2, LEPR, LGALS1, LGALS2, LGALS3, LGALS3BP, LGALS4, LGALS9, LGMN, LGSN, LHFPL2, LIF, LILRA3, LILRB1, LILRB2, LILRB5, LIMA1, LIN7C, LIPA, LIPC, LIPG, LMAN1, LNX1, LNX2, LOC728392, LOXL1, LPA, LPAR2, LPCAT1, LPCAT3, LPGAT1, LPIN2, LRG1, LRP6, LRRC1, LRRC2, LRRC31, LRRC32, LSM7, LSP1, LSS, LST1, LTBP2, LUM, LXN, LY75, LY86, LY96, LYN, LYPD1, LYPD6B, LYRM7, LYZ, M6PR, MACO1, MACROH2A1, MAFB, MAGT1, MAMDC4, MAN1A1, MAN2B1, MAOA, MAP1B, MAP2K1, MAP3K8, MAP4K1, MAP7, MAPK13, MAPRE1, MARCKS, MARCKSL1, MARCO, MASP2, MAT1A, MATCAP2, MATR3, MBL2, MBNL3, MCAM, MCC, MCEE, MCEMP1, MCM2, MCM5, MCM6, MCOLN1, MCUB, ME1, MED15, MEGF9, MELK, MELTF, METRNL, MFAP4, MFSD1, MFSD2A, MGP, MGST1, MIA2, MIA3, MICAL1, MICALL1, MICB, MICU3, MINPP1, MIS18BP1, MKI67, MLIP, MLKL, MLLT11, MLLT3, MLXIPL, MMAA, MMAB, MMACHC, MMD, MME, MMP1, MMP10, MMP7, MMUT, MNDA, MOCOS, MOCS2, MOGAT1, MOGAT2, MOXD1, MPC1, MPC2, MPDZ, MPEG1, MPP1, MPV17, MRAS, MRC1, MRC2, MROH2A, MRPS21, MS4A14, MS4A4A, MS4A6A, MS4A6E, MS4A7, MSMO1, MST1, MT1F, MT1G, MT1H, MT1M, MT1X, MTCH2, MTCL1, MTFR1, MTHFD1, MTHFD2, MTHFD2L, MTM1, MTMR4, MTTP, MTUS1, MVP, MX2, MXI1, MXRA5, MXRA8, MYH10, MYL12B, MYL6B, MYO10, MYO1B, MYO1F, MYO1G, MYO5A, MYOF, MYOM1, MYOM2, MYRIP, MZB1, N4BP2, NABP1, NADK2, NAGK, NAGS, NAIP, NAMPT, NAP1L1, NAP1L3, NAT1, NAT2, NBDY, NCAPD2, NCAPG, NCEH1, NCF1, NCF2, NCF4, NCK2, NCKAP1L, NCOR2, NDC80, NDN, NECTIN3, NEDD4, NET1, NEURL1B, NEURL2, NEURL3, NEXN, NFIL3, NFKBIE, NIBAN1, NICOL1, NID2, NINJ1, NKG7, NLRC3, NLRC4, NLRC5, NME5, NNMT, NNT, NOP10, NOSTRIN, NPC2, NPL, NQO1, NR0B2, NR1H4, NR1I2, NR1I3, NR3C2, NR5A2, NRBF2, NRTN, NSUN6, NT5E, NUDT1, NUDT13, NUDT6, NUDT7, NUF2, NUS1, NUSAP1, NXN, NXPE3, OAZ1, OCLN, OGDHL, OGFRL1, OLFM4, OLFML2B, OLFML3, OPLAH, ORC6, ORM1, ORMDL3, OSBPL3, OSBPL6, OSCAR, OTC, P2RX5, P2RY1, P2RY12, P2RY13, P2RY8, P3H4, PABPC3, PAFAH1B3, PAG1, PAIP2B, PALLD, PALM2AKAP2, PALM3, PAM, PAMR1, PAN2, PANK1, PAPLN, PAPSS1, PAPSS2, PAQR5, PAQR8, PAQR9, PARVG, PBK, PBLD, PC, PCBD1, PCDH17, PCED1B, PCGF6, PCK1, PCK2, PCLAF, PCNA, PCOLCE2, PCSK5, PCSK6, PCSK9, PCTP, PCYOX1, PCYOX1L, PDE3B, PDGFA, PDGFRB, PDK4, PDLIM1, PDP1, PDSS2, PDZK1IP1, PEBP1, PECAM1, PEMT, PFDN5, PFKFB1, PFKFB3, PFKM, PFKP, PFN1, PGCKA1, PGLYRP2, PGM1, PGRMC1, PHF19, PHLDA2, PHYH, PID1, PIGV, PIK3C2G, PIK3CG, PILRA, PIM2, PIPOX, PKIB, PKLR, PKM, PKP2, PLA1A, PLA2G12B, PLA2G4A, PLA2G7, PLAC8, PLAGL1, PLAT, PLBD1, PLD3, PLEK, PLEKHA6, PLEKHB2, PLEKHO1, PLEKHO2, PLG, PLGLB2, PLIN3, PLP2, PLPP2, PLPP4, PLS1, PLS3, PLSCR4, PLTP, PLXDC2, PMAIP1, PMEPA1, PNMA1, PNMA8A, PNOC, PNPLA3, PNPLA4, PODXL, PON1, PON3, PPARA, PPARGC1A, PPBP, PPM1E, PPM1M, PPP1R14A, PPP1R16B, PPP1R18, PPP1R1A, PPP1R3B, PPP1R3C, PPP2R1B, PPT1, PRAG1, PRAM1, PRC1, PRDM1, PREX1, PRF1, PRG4, PRKAB2, PRKX, PROC, PROCR, PRODH2, PROM1, PROX1, PROZ, PRR11, PRR18, PRRG4, PRSS23, PRTFDC1, PRXL2B, PSAP, PSAT1, PSMB10, PSMB9, PTGDS, PTGER2, PTMA, PTP4A1, PTPN3, PTPN6, PTPRC, PTTG1, PVRIG, PXDC1, PXDN, PXMP2, PYCARD, PYHIN1, PZP, QDPR, QPCT, RAB15, RAB17, RAB25, RAB27A, RAB31, RAB33A, RAB33B, RAB42, RAC2, RACGAP1, RAD51AP1, RALA, RAPGEF4, RAPH1, RARRES1, RARRES2, RASEF, RASGRP1, RASSF2, RASSF4, RBKS, RBP4, RBP5, RBP7, RCAN3, RCC2, RCL1, RCN3, RCSD1, RDH10, RDH16, REEP6, RELN, REPS2, RETREG1, RFXANK, RGL1, RGN, RGS1, RGS10, RGS18, RGS19, RGS2, RGS4, RHBDF2, RHNO1, RHOBTB1, RHOG, RHOH, RHOQ, RHOU, RHPN2, RIDA, RLIG1, RMDN2, RMND5A, RNASE1, RNASE2, RNASE4, RNASE6, RNASEH2A, RNASET2, RND1, RNF128, RNF135, RNF166, ROBO1, ROMO1, RORC, RPL11, RPL12, RPL19, RPL22L1, RPL29, RPL35, RPL36, RPL8, RPS19, RPS5, RPS6KA1, RRAS, RRM2, RSPH1, RSPO3, RTL8C, RTP3, RUBCNL, RUNDC3B, RUNX3, S100A10, S100A11, S100A12, S100A16, S100A4, S100A6, S100A8, S100A9, S100P, SACS, SALL1, SAMD9L, SAMHD1, SAMSN1, SAR1B, SASH3, SAT1, SC5D, SCAND3, SCG5, SCML1, SCP2, SCRN1, SDC2, SDC3, SDS, SEC14L1, SEC14L2, SEC24B, SEC63, SECTM1, SEL1L3, SELE, SELENOI, SELENOM, SELENOW, SELL, SELPLG, SEMA4D, SEPHS2, SEPSECS, SERINC5, SERPINA10, SERPINA3, SERPINA4, SERPINA5, SERPINA6, SERPINA7, SERPINC1, SERPIND1, SERPINE2, SERPINF1, SERPINF2, SERPING1, SERPINH1, SF3B5, SFN, SFTA2, SFXN1, SFXN3, SGK2, SGO2, SGPP1, SGPP2, SGSH, SH3BGRL, SH3BGRL2, SH3BGRL3, SH3BP5, SH3RF3, SHBG, SHCBP1, SHROOM2, SIDT1, SIDT2, SIGLEC1, SIGLEC10, SIGLEC11, SIGLEC9, SIM1, SINHCAF, SIRPB2, SLA, SLAMF7, SLAMF8, SLC10A1, SLC12A2, SLC13A5, SLC15A3, SLC16A1, SLC16A10, SLC16A2, SLC16A6, SLC17A1, SLC17A2, SLC18B1, SLC19A2, SLC19A3, SLC1A1, SLC1A2, SLC22A1, SLC22A15, SLC22A25, SLC22A3, SLC22A7, SLC22A9, SLC25A15, SLC25A18, SLC25A25, SLC25A36, SLC25A47, SLC25A6, SLC26A11, SLC26A2, SLC27A2, SLC27A5, SLC28A1, SLC28A3, SLC2A10, SLC2A2, SLC2A6, SLC30A1, SLC30A10, SLC31A1, SLC35A3, SLC35D1, SLC35F2, SLC37A2, SLC37A4, SLC38A1, SLC38A3, SLC38A4, SLC38A6, SLC39A10, SLC39A14, SLC39A5, SLC40A1, SLC41A2, SLC43A1, SLC44A2, SLC44A3, SLC45A4, SLC47A1, SLC67A2, SLC6A1, SLC6A12, SLC6A16, SLC75A1, SLC7A11, SLC7A2, SLC7A6, SLC7A7, SLC7A9, SLC9B2, SLCO1B1, SLCO1B3, SLCO4C1, SLFN11, SLFN12, SLIT2, SLITRK3, SLPI, SMAD1, SMAP2, SMIM14, SMIM19, SMIM3, SMLR1, SMN1, SMOC1, SMS, SNRPD2, SNTB1, SNX6, SOCS2, SOCS6, SOD2, SORBS2, SORCS2, SORD, SORL1, SOX4, SOX9, SPA17, SPAG4, SPARC, SPATA20, SPATS2, SPC25, SPDYE2, SPINT2, SPP1, SPP2, SPPL2A, SPRYD4, SRD5A1, SRD5A2, SREBF1, SRGAP2C, SRGN, SRM, SRP14, SRPX, SRPX2, SS18L1, SSTR1, SSUH2, ST3GAL6, ST6GAL1, ST8SIA4, STARD3NL, STARD4, STARD5, STBD1, STEAP1, STEAP3, STIL, STING1, STK10, STK39, STRADB, SUCLG2, SUGCT, SULT1C2, SULT1E1, SULT2A1, SUOX, SUSD1, SUSD2, SWAP70, SYBU, SYK, SYT13, SYT17, SYTL1, SYTL2, SYTL3, TACC3, TADA1, TAGLN, TANGO2, TAP1, TASL, TAT, TBC1D10C, TBC1D8B, TBCB, TBX15, TBXAS1, TCAIM, TCEA3, TCEAL3, TCEAL9, TCF19, TCF4, TCHH, TCIRG1, TCN2, TDO2, TDRD6, TENM1, TENM2, TENT5C, TESC, TESK2, TF, TFF1, TFPI, TFR2, TGDS, TGFB1I1, TGFBI, THBD, THBS1, THBS2, THEMIS, THEMIS2, THNSL1, THRB, THRSP, THY1, TIGD2, TIGIT, TIMD4, TIMM23B, TIMP1, TIMP2, TIPE2, TKFC, TKT, TLCD3A, TLCD4, TLR1, TLR4, TLR5, TLR8, TM4SF1, TM4SF5, TM6SF2, TM7SF2, TMC4, TMC6, TMC8, TMCC3, TMCO6, TMED6, TMEM106C, TMEM147, TMEM14A, TMEM150C, TMEM170B, TMEM176A, TMEM176B, TMEM184B, TMEM192, TMEM200A, TMEM220, TMEM243, TMEM254, TMEM268, TMEM41B, TMEM45A, TMEM51, TMEM53, TMEM54, TMOD1, TMPRSS3, TMSB10, TMSB4X, TNC, TNFAIP2, TNFAIP8, TNFRSF11B, TNFRSF17, TNFRSF1B, TNFRSF21, TNFSF13B, TNFSF14, TNFSF15, TOB1, TOM1L1, TOP2A, TOP6BL, TP53I3, TPD52L1, TPM1, TPM4, TPP1, TPST1, TPX2, TRAF3IP3, TRAF5, TRAPPC1, TRAPPC5, TRIM16, TRIM22, TRIM38, TRIM47, TRIM55, TRIM59, TRIP13, TRMT11, TRNP1, TRPM8, TSFM, TSLP, TSPAN12, TSPAN14, TSPAN15, TSPAN4, TSPAN6, TSPAN8, TSPO, TTC36, TTC39C, TTC6, TTK, TTLL1, TTPA, TTPAL, TTR, TUBA1A, TUBA1B, TUBA1C, TUBB2B, TUBB6, TUBE1, TVP23B, TXNIP, TYMS, TYROBP, UAP1, UBA52, UBASH3A, UBE2C, UBE2Q2, UBE2QL1, UBE2T, UBL3, UCP2, UGCG, UGP2, UGT2B15, UGT2B28, UGT2B4, UHRF1, UPB1, UPP1, USH1C, USP30, USP4, UXS1, VASP, VAT1, VAV1, VCAM1, VCAN, VEGFA, VGLL3, VGLL4, VIM, VMO1, VNN1, VOPP1, VPS37B, VRK1, VSIG10L, VSIG4, VSIR, VSNL1, VTCN1, VXN, WASF3, WDR54, WDR72, WFDC1, WIPF1, WNK3, WNT2, WWC3, XDH, XPNPEP2, YWHAB, ZAP70, ZBTB4, ZC2HC1C, ZC3H12D, ZDHHC9, ZEB2, ZFAND1, ZFP3, ZG16, ZG16B, ZGPAT, ZNF266, ZNF267, ZNF320, ZNF385B, ZNF468, ZNF580, ZNF680, ZNF684, ZNF83, ZNF880, ZNRF3, ZRANB1, ZSCAN31, ZWINT, ZYG11A, ZYX
